Gene lists read by software from the paper's tables and supplementary files (Rummagene). Names were converted to human gene symbols, whatever the organism studied; row order is not kept.

Genes (6): C2, C3, C4A, C5, C6, C7
Column: vetsci-12-00975.nxml-Table_1-Groups; vetsci-12-00975.nxml-Table_4-Groups_1

Paper: PMC12568280
